Source: Rummagene, which extracts columns of genes from supplementary tables. Genes are given as human symbols even where the study used another organism, and not in the table's order.

Genes (7): RNASE3 JUN CD177 ELANE DEFA3 CRISP3 CEACAM8
Column: 12958_2021_715_MOESM1_ESM.docx-0-Gene
Caption: Kit (QIAGEN) according to the manufacturer’s protocol. RNA quality was verified on an Agilent 2**1**  Additional file 1 : Supplementary Table S1. List of primers used for qRT-PCR

Genes (337): JAKMIP1 SYN2 ARAP2 VPS13A ALOX15 MYBPC3 PARP14 MKI67 SELENBP1 SLFN5 CRISP2 LY6G6C KLRC4 RASGRP3 PROK2 MT2A GLT1D1 TFEC HERC5 EPB41L3 TP53I11 FCER1G INPP4B IFI27 ISL2 SEMA3B GRAMD1A RAB36 THEMIS FRAT1 CLIC4 G0S2 ANXA3 NRIP1 MIS18BP1 SLFN12L FHL3 GPR174 CXCL6 DEFA3 PRRT4 MME SCN1B MS4A3 GADD45A KCNA3 CXCL10 VPS13C MFN2 LY6E FMNL2 OAS1 EXOC3L1 ZNF296 PPARGC1B TNNI2 XAF1 VPS9D1 ELK4 GALNT14 SNCA TMTC1 INSC CYP2D6 GBP1 SFN IDO1 STARD4 GTF3C3 N4BP2 ERAP2 GPRIN3 CMPK2 LETM2 MANSC1 PDK4 LRRC58 LRWD1 DHRS13 TIGD3 CEBPB ADM APOL6 IFI44 PI4K2B HLA-DQA2 WARS1 HBB ZFAND2A SEMG1 PARP11 RAP2A TAFA1 ASPRV1 EFCAB12 NFKBIA REM2 PTCH1 IL1R1 LTBP2 EIF2AK2 RGL4 PHACTR2 TRPM4 MPO MBNL3 CRABP2 AP3B2 KIF21A CCDC71L CRISP3 BATF2 ZNF260 AZU1 CST7 LAP3 SAMD4A CYP27A1 SERPINB9 ST3GAL4 RIF1 RORA CENPK CMTR2 CAMK1D TMC4 NAPEPLD ZNF675 FRAT2 MYOM2 RNF10 NCOA7 BTNL3 LAMP3 BAIAP3 JCHAIN IKZF2 ZNF300 PLCXD2 CTSG PARP12 EPB42 AGRN CEACAM6 DHX58 SLC9D1 LPCAT3 ELF3 CA1 OTX1 NOP10 NLRP6 IFI6 SEPTIN4 APMAP PHF21A CR1 NID1 TMEM88 VSIG8 ITGAD RASGRP1 TGM3 ABCG1 CYSTM1 CEBPE SOCS4 TIMM10 MIDN ZNF780B BPI SLC67A2 RSAD2 NSUN7 CEP57L1 TSEN34 ZKSCAN8 ID1 ZNF441 IFIT5 IFRD1 UHMK1 CASD1 MILR1 RTP4 FOLR3 HERC6 GBP3 MYB NHLRC2 TMEM119 GCM1 PLIN5 CA4 HSPA1B SIGLEC1 ZNF80 SESN2 SLFN12 SLC4A7 KLF12 CD177 CEP15 SAMD9 BCL3 MSANTD4 GBP4 ZNF185 KLHL2 ALKBH8 CD2AP ELOVL6 TRIM58 ALAS2 TGFBR3 KIFC3 ELANE PARP15 JMJD6 HPN OLR1 SACS ARMC1 DPEP3 PANK3 KAZN SERINC2 ENPP4 LCN2 VNN2 USP18 ETV7 QPCT CMTM2 OAS3 OAS2 GJB6 KLRG1 LMAN1 DTHD1 SLC37A3 PALM2AKAP2 SRXN1 PLAU CFAP45 CDKN2D IFIH1 ANPEP ZDHHC21 BDP1 CHST13 LMNB1 MS4A1 LACC1 TPD52 OTOF XKR3 MSR1 MAP2K3 C3AR1 PIM3 DDX11 NATD1 HIP1 RNF144A SERPING1 TPD52L2 KIAA1671 KIAA0319 LAIR2 HEG1 PANX2 KCNK7 PHF6 CREBBP BCL2A1 BASP1 IFI44L TRIM9 HBD TMEM123 MCEMP1 RRP12 TXN UFL1 CCDC91 HCAR2 CASP7 DBN1 IQCN NNT EPSTI1 XPO4 SAMD9L CAMK2D RUBCNL CEACAM8 PFKFB3 ZBTB33 PNPT1 NQO2 GBP5 H2AC18 DEFA4 MYBL1 PCGF5 RNASE3 ANKRD22 ZNF683 CLDN9 PPP1R15A KREMEN1 LTA4H STAT1 MYOF ISG15 BANK1 NEXN VNN1 MMP8 PPM1K PIK3C2A SPATS2L ZNF37A TRIM22 DBT CCNJL HLCS FNIP2 CD84 BMX WLS ZFP3 ARHGEF40 PLK3 CAPN13 AKAP11
Column: 12958_2021_715_MOESM2_ESM.xlsx-Sheet1-fullterm_vs_preterm
Caption: total of 338 genes were differentially expressed (false discovery rate < 0.05 and fold-change ≥**2**)  Additional file 2 : Supplementary Table S2

Genes (336): INSC SERPINB9 TAFA1 JCHAIN LTBP2 MAP2K3 ISL2 HEG1 PLIN5 DBN1 SLFN12 NOP10 NAPEPLD ZKSCAN8 CA4 FRAT1 EPB42 CXCL10 APOL6 CAMK2D LRRC58 PLAU SLC67A2 DDX11 KAZN INPP4B CMTM2 MCEMP1 ELK4 KCNK7 CYP2D6 ADM RAB36 CD2AP PIM3 KIAA1671 GRAMD1A PARP11 FHL3 WLS ALAS2 TP53I11 NNT ARHGEF40 CXCL6 TRIM9 GADD45A HPN RUBCNL TMC4 RTP4 KREMEN1 CAMK1D CD177 TSEN34 DBT SOCS4 ENPP4 CD84 HSPA1B BATF2 NQO2 DEFA3 GBP1 RNF10 XAF1 ANKRD22 CENPK QPCT GJB6 PFKFB3 BCL2A1 ARMC1 LMAN1 NHLRC2 TGM3 OTX1 RGL4 MS4A1 VSIG8 LCN2 CA1 SEPTIN4 RAP2A BANK1 MYB NRIP1 MILR1 HBB SELENBP1 RORA GBP3 SLFN5 SEMA3B TMTC1 ETV7 SPATS2L CLDN9 RRP12 CMPK2 CHST13 OAS1 UFL1 BDP1 IFI44L VNN2 TFEC MFN2 GCM1 CCDC91 CMTR2 ZFP3 CEP57L1 REM2 PHACTR2 JMJD6 SACS RSAD2 CRISP3 VPS13C SERPING1 CFAP45 SRXN1 LTA4H IFIT5 ST3GAL4 OAS3 EFCAB12 RASGRP3 SLC9D1 SCN1B SYN2 TPD52L2 FRAT2 CST7 BMX USP18 G0S2 PNPT1 AZU1 CEBPB LACC1 KLRG1 MYOF SAMD9 ANPEP GTF3C3 ZNF260 ID1 PLCXD2 EPSTI1 ANXA3 LOC400499 SESN2 SAMD9L FOLR3 RNASE3 MYBPC3 CCDC71L UHMK1 ZFAND2A ALKBH8 ZNF675 BTNL3 XPO4 PI4K2B TXN XKR3 LRWD1 AGRN PDK4 LETM2 OLR1 IKZF2 FMNL2 LMNB1 KLF12 TRIM22 NCOA7 SIGLEC1 NID1 TRPM4 MSANTD4 NLRP6 HERC5 SNCA STARD4 CEP15 SEMG1 GBP5 MBNL3 SERINC2 PCGF5 CRISP2 PANX2 TIGD3 MANSC1 WARS1 TRIM58 ARAP2 SLC4A7 CTSG CEACAM6 IL1R1 CDKN2D KIAA0319 KLHL2 IQCN EIF2AK2 PPARGC1B LAP3 SFN CRABP2 PARP14 STAT1 NSUN7 IFRD1 SLC37A3 PPM1K LY6G6C TMEM119 HLA-DQA2 PARP15 N4BP2 RASGRP1 DHRS13 PLK3 GBP4 DPEP3 CAPN13 MT2A ELF3 PHF21A MS4A3 AKAP11 KIFC3 GPRIN3 EPB41L3 BASP1 ERAP2 TPD52 CCNJL DEFA4 SLFN12L CEACAM8 PHF6 ELANE ZNF780B MIDN APMAP IFI6 ZNF441 RNF144A LPCAT3 DTHD1 TIMM10 EXOC3L1 C3AR1 ISG15 MKI67 VNN1 KCNA3 VPS13A IFI27 CASP7 ZNF80 VPS9D1 TGFBR3 ZNF185 MMP8 ABCG1 FNIP2 LY6E TMEM88 IDO1 BAIAP3 ASPRV1 IFI44 THEMIS BPI PRRT4 SAMD4A MYOM2 HBD ITGAD GALNT14 HLCS RIF1 KIF21A HCAR2 NEXN NATD1 OAS2 MYBL1 PPP1R15A GLT1D1 CEBPE PIK3C2A GPR174 TNNI2 MPO CLIC4 MSR1 CR1 ALOX15 HIP1 CASD1 ZBTB33 ZNF300 BCL3 CYP27A1 ZNF683 LAMP3 FCER1G IFIH1 PROK2 ZNF37A CREBBP PTCH1 AP3B2 KLRC4 HERC6 MIS18BP1 ZNF296 DHX58 JAKMIP1 PANK3 NFKBIA LAIR2 CYSTM1 ZDHHC21 PARP12 MME TMEM123 ELOVL6 OTOF
Column: 12958_2021_715_MOESM2_ESM.xlsx-Sheet1-Unnamed_10
Caption: total of 338 genes were differentially expressed (false discovery rate < 0.05 and fold-change ≥**2**)  Additional file 2 : Supplementary Table S2

Genes (27): THNSL2 ELANE SLC4A1 JUN CD177 CHST13 GADD45G CEACAM8 ALAS2 SIGLEC8 HBA1 IDH3A CA1 SLC2A14 CRISP3 BTNL3 PGLYRP1 BPI MMP8 ALOX15 CITED4 CEACAM6 CFAP45 HBD SELENBP1 HBA2 SERINC2
Column: 12958_2021_Article_715.nxml--Variable
Caption: differentially expressed between the CI and control groups (false discovery rate < 0.05, fold-change ≥**2**)  Differentially expressed transcripts between CI group and control groupUpALAS2BTNL3CA1SLC2A14HBA1SELENBP1SLC4A1HBA2HBDMPP6CD177THNSL2SERINC2JUNELANEBPIMMP8GADD45GCEACAM8CRISP3CEACAM6PGLYRP1CHST13CITED4CFAP45DownSIGLEC8ALOX15IDH3A

Paper: PMC7903645
